Paper: PMC10523014
Gene lists read by software from the paper's tables and supplementary files (Rummagene). Names were converted to human gene symbols, whatever the organism studied; row order is not kept.

Column: fimmu-14-1258538.nxml--Target
Caption: improve PDAC therapy, among which novel examples will be highlighted in the section ( **Table 1**)  Selected clinical trials targeting TME for pancreatic cancer therapyCSF1RCD40CCR2CCR2/5CXCR2CXCR1/2CXCR4TGFβIL-10Vaccine
Genes (6): CCR2, CD40, CSF1R, CXCR2, CXCR4, IL10
